Source: Rummagene, which extracts columns of genes from supplementary tables. Genes are given as human symbols even where the study used another organism, and not in the table's order.

Genes (6): DDX1, EML4, PLBD2, PMEL, SLC5A6, TRMT61B
Column: mmc4.xlsx-Sheet1-Unnamed_2

Genes (537): ABCA8, ABTB3, ACAT2, ADAM12, ADAM23, ADAMTS2, ADGRB3, ADGRG6, ADGRL2, ADGRL3, ADM, AFF1, AGBL4, ALDH1A1, ALDH1A2, ALG13, ANKRD29, ANKRD50, ANKUB1, ANLN, ANP32E, ANXA2, APLP1, APOLD1, ARC, ARFGEF3, ARHGAP11A, ARHGAP11B, ARID1B, ASAP2, ASCL1, ASIC4, ASPM, ASTN2, ATAD2, AURKB, AUTS2, BASP1, BCL11A, BIRC5, BRCA1, BTG2, BUB1, BUB1B, C1QL1, C21orf58, CACNA1B, CACNA1D, CACNA2D1, CACNA2D3, CADM2, CALM1, CAMK4, CARTPT, CCDC171, CCNA2, CCNB1, CCNB2, CCND1, CCND2, CCNI, CCSER1, CD24, CD44, CDC20, CDC25C, CDCA8, CDH11, CDH13, CDH19, CDH24, CDH6, CDH7, CDH9, CDK1, CDK14, CDKN1C, CDKN2D, CDKN3, CECR2, CELF2, CENPE, CENPF, CENPH, CENPK, CENPU, CENPW, CHD7, CHGA, CHGB, CHRNA3, CIT, CKAP2, CKAP2L, CKB, CKS1B, CLASP1, CLSPN, CLU, CNR1, CNTFR, CNTN3, CNTN5, CNTNAP4, COL18A1, COL1A1, COL1A2, COL25A1, COL4A2, COL5A2, COL9A2, COXFA4L2, CREM, CRMP1, CRYAB, CSMD3, CTTNBP2, CYB561, CYSTM1, DACH1, DACH2, DBH, DCC, DDC, DEPDC1, DEPDC1B, DIAPH3, DLC1, DLG2, DLGAP5, DLK1, DLL3, DLX1, DLX2, DNAJC1, DOCK10, DPP6, DPYD, DPYSL2, DST, DTL, DTYMK, DUSP2, DUSP4, EBF1, ECT2, EDNRB, EGFLAM, ELAVL2, ELAVL4, ELL2, EML5, ENDOG, ENO2, ENPP2, EPAS1, EPHA7, EPS8, ERBB3, ERBB4, ESCO2, EZH2, FABP5, FAM162B, FAM163A, FANCI, FGF13, FGF14, FHIP1A, FIGN, FKBP5, FNDC5, FOS, FOSL2, FOXM1, FREM1, FSCN1, FXYD6, GAB1, GAB2, GAL, GALNT18, GAP43, GAS7, GATA2, GATA3, GCH1, GDAP1L1, GEM, GLCCI1, GLCE, GLI3, GNA14, GNAO1, GNG3, GPC3, GPC6, GPM6B, GPR139, GREB1L, GRID2, GRIK3, GRK5, GTSE1, H2AC6, H2BC21, HACD3, HAND1, HAND2, HEATR5A, HIF3A, HMGA2, HMGB2, HMGN3, HS3ST2, HSPA5, HTATSF1, HTR1E, ID3, IGF2, IGF2BP2, IL1RAPL1, IL1RAPL2, IL7, IMMP2L, INA, INSC, INSM1, ISL1, ITGA1, JPT1, JUNB, KAZN, KCND2, KCND3, KCNH1, KCNH8, KCNIP4, KCNJ6, KCNK2, KCNK9, KCNQ1, KCNQ2, KCNQ5, KCNT2, KDM5B, KIAA1217, KIF11, KIF14, KIF15, KIF18A, KIF18B, KIF20B, KIF21A, KIF22, KIF23, KIF26B, KIF2C, KIF4A, KIFC1, KNL1, KNSTRN, KRT19, KSR2, LAMA4, LGALS1, LINGO2, LMNB1, LPP, LRP4, LRRTM4, LXN, LY6H, LYN, LZTS1, MAB21L1, MAD2L1, MAGI2, MAML2, MAML3, MAOA, MAP1B, MAP1LC3A, MAP3K1, MAP4K4, MAP7, MAPT, MARCHF11, MARCKSL1, MAT2A, MBD5, MEF2C, MEGF10, MEIS1, MELK, MEST, MGAT4C, MIDN, MIS18BP1, MKI67, MLLT11, MOXD1, MPZ, MRPL33, MXD3, MYBL2, NAALADL2, NALF1, NBEA, NCALD, NCAPG, NCAPG2, NCOA7, NDC80, NEFL, NEFM, NEGR1, NELL1, NELL2, NFIA, NICOL1, NKAIN2, NKAIN3, NLGN1, NLRP1, NNAT, NOD1, NOL4, NPAS4, NPY, NR4A1, NR4A2, NR4A3, NRP2, NRXN3, NSG1, NSG2, NT5DC2, NUDT4, NUF2, NUSAP1, OLFM3, OLFML2A, OOEP, P4HA1, P4HTM, PACRG, PAFAH1B3, PAM, PARD3B, PARPBP, PATJ, PBK, PCBP4, PCDH10, PCDH17, PCP4, PCSK2, PDE10A, PDZRN3, PDZRN4, PENK, PGM2L1, PHOX2A, PIF1, PIK3R1, PKNOX2, PLAGL1, PLAT, PLCB4, PLD3, PLEKHA6, PLEKHA7, PLK1, PLP1, PLPP1, PLS3, PLXDC2, PLXNA4, PMP22, PNMT, PODXL2, POLQ, POSTN, PPFIBP1, PRC1, PRKCA, PRKD1, PRKG1, PRPH, PTCHD4, PTPRJ, PTPRN, PTPRN2, PTPRR, PTPRZ1, PTTG1, QDPR, QKI, RAC3, RACGAP1, RAD51AP1, RAMP1, RBFOX1, RBMS1, RGCC, RGS5, RIMBP2, RNF13, ROBO1, ROBO2, RRM2, RTKN2, RTN1, RTN3, RTN4, S100B, SAMD11, SASH1, SCARB1, SCG2, SCG5, SCN3B, SCN9A, SELENOS, SEMA3C, SERPINE2, SFMBT2, SGO2, SHD, SIK1, SIPA1L1, SLC18A1, SLC18A2, SLC24A2, SLC2A1, SLC2A3, SLC35F1, SLC6A2, SLC7A5, SLC8A1, SLC8A3, SLIT3, SMC2, SMC4, SMIM1, SNCA, SNTB1, SOBP, SORCS1, SORCS2, SORCS3, SOX4, SOX5, SOX6, SPARC, SPC25, SPRED1, SPRY4, ST18, ST8SIA4, STARD13, STK33, STMN1, STMN2, STMN4, SURF4, SYNE2, SYNPO2, SYT5, SYTL4, TACC3, TAGLN3, TANC2, TBCB, TBL1X, TBX2, TBX20, TCF4, TCF7L1, TEAD1, TENM1, TENT5A, TFAP2B, TFDP2, TGFBR2, TH, TIPARP, TLCD3B, TMEM132C, TMEM178B, TMEM59L, TMOD1, TMPO, TMSB15A, TOP2A, TPX2, TRERF1, TROAP, TRPM3, TTC8, TTC9B, TTK, TTL, TUBA1A, TUBB, TUBB2A, TUBB2B, TYMS, UBE2C, UBE2T, UCHL1, UNC5C, USP36, VCAN, VEGFA, VGF, VIM, VSTM2L, VWDE, WEE1, WSB1, WWTR1, XKR4, XYLT1, YWHAH, ZDBF2, ZEB2, ZFHX3, ZFP36L1, ZMAT4, ZNF331, ZNF385D, ZNF536, ZNF804A, ZNF804B, ZWINT
Column: mmc9.xlsx-Sheet1-Unnamed_1

Genes (40): AKAP7, ARL4C, ATF7, AUH, BCHE, C1orf56, C8orf33, CIPC, CNTNAP2, CRK, DEK, DNAJC3, DNTTIP2, FAXC, GTF3A, HLA-A, HYAL2, IGFBP5, IRS2, LIMS1, LMAN1, LMBR1L, MALSU1, MARCHF11, MCEE, MCFD2, MFAP2, MFAP3, MRPL16, NDFIP2, NTHL1, PCYT2, PIM3, RANGAP1, RNF44, RUNDC3A, SBK1, SLC2A8, SSBP1, UPF3B
Column: mmc10.xlsx-Sheet1-Supplementary_table_9_Mature_and_immature_sympathoblast_gene_signatures

Genes (237): ACAT2, ACOT7, ACTG1, ALDOA, APRT, ARHGDIA, ARHGDIG, ARL2, ARLN, ARPC1A, ARPC2, ARPC5, ATOX1, ATP6V0E2, ATP6V1F, BBLN, BRK1, C12orf75, C19orf53, C1orf122, CALB2, CALM3, CCDC28B, CDKN2D, CFL1, CIMIP2B, CKS2, CLTB, COMMD6, COPE, COPRS, COX4I1, COX5A, COX7A2L, COX7C, CUTA, CYCS, DBI, DDT, DIRAS3, DRAP1, DYNLRB1, ECEL1, EDF1, EIF3E, EIF3H, EIF4A2, FABP5, FAM177A1, FAM89B, FAU, FDPS, FEZ1, FKBP1B, FTH1, FTL, GADD45GIP1, GAP43, GAPDH, GCSH, GPX4, GSTP1, GTF2A2, GTF3A, GTF3C6, GUK1, H4C3, HCFC1R1, HMOX2, HRAS, HSPA8, HSPB6, IGBP1, IMPDH1, ISCU, LDHB, LSM3, LSM4, LSM7, LY6H, MACROD1, MARCKSL1, MGST3, MICOS10, MLLT11, MRPL34, MRPL36, MRPS21, MRPS33, MYL6, NAA10, NBEAL1, NDUFAB1, NDUFB4, NDUFS4, NDUFS5, NDUFS6, NEDD8, NEFL, NICOL1, NME1, NOP10, NPDC1, NPY, NSG1, NT5C3B, OAZ1, PAFAH1B3, PARK7, PCSK1N, PDCD5, PFDN5, PIN1, PODXL2, POLE4, POLR2I, PPP1R1A, PPP2R2B, PRDX5, PRPH, PRXL2A, PSMB5, PSMB7, RAB11A, RAB3A, RABAC1, RAC3, RFK, RNF187, RPL10, RPL10A, RPL11, RPL12, RPL13, RPL13A, RPL14, RPL15, RPL17, RPL18, RPL18A, RPL19, RPL21, RPL22, RPL23, RPL23A, RPL24, RPL26, RPL26L1, RPL27, RPL29, RPL3, RPL31, RPL32, RPL34, RPL35, RPL35A, RPL36, RPL36A, RPL36AL, RPL37, RPL37A, RPL38, RPL39, RPL41, RPL5, RPL6, RPL7, RPL7A, RPL8, RPL9, RPLP0, RPLP2, RPS10, RPS11, RPS12, RPS14, RPS15, RPS15A, RPS16, RPS18, RPS19, RPS2, RPS23, RPS25, RPS27, RPS27A, RPS28, RPS29, RPS3, RPS4X, RPS5, RPS6, RPS8, RPS9, RPSA, RTN1, S100A6, SEC11C, SEC61B, SH3BGRL3, SLC25A33, SLC25A4, SNCA, SNRNP25, SNRPN, SNX3, SRM, STARD3NL, STMN2, TAC3, TAGLN3, TBCA, TBCB, TCEAL8, TIMM13, TMEM14A, TMEM160, TMEM258, TMSB10, TMSB4X, TOMM7, TUBA1A, TUBA1B, TUBB, TUBB2A, TUBB2B, TUBB4B, TXN, UBA52, UFC1, UQCC2, UQCRB, UQCRH, VDAC3, YBX1, YWHAH, ZNHIT1
Column: mmc12.xlsx-Sheet1-Unnamed_2

Genes (13): CDH19, COL2A1, ERBB3, ETS1, FOXD3, GAS7, MOXD1, MPZ, NR2F2, PLP1, POSTN, S100B, SOX10
Column: mmc14.xlsx-Sheet1-Supplementary_Table_13_Fetal_cell_markers_used_in_single-cell_annotation

Genes (15): ALK, ELAVL2, ELAVL4, GAP43, IL7, ISL1, NEFM, NPY, PHOX2B, PRPH, SOX4, STMN2, STMN4, SYN3, TFAP2B
Column: mmc14.xlsx-Sheet1-Unnamed_3

Genes (11): CARTPT, CDKN1C, CHGA, CHGB, DBH, INSM1, JUNB, PENK, PNMT, TH, VGF
Column: mmc14.xlsx-Sheet1-Unnamed_4

Genes (7): CD2, CD3D, CD3E, CD3G, CD6, IL7R, LCK
Column: mmc15.xlsx-Sheet1-Supplementary_Table_14_Broad_immune_cell_markers_used_in_single-cell_annotation

Genes (7): FCGR3A, GZMA, GZMB, IL2RB, KLRB1, KLRD1, TYROBP
Column: mmc15.xlsx-Sheet1-Unnamed_1

Genes (9): CD19, CD79A, CD79B, HLA-DQA1, HLA-DQB1, MS4A1, TCL1A, TNFRSF13C, VPREB3
Column: mmc15.xlsx-Sheet1-Unnamed_2

Genes (11): AIF1, C1QA, CD14, CLEC7A, CSF1R, CST3, FCER1G, HLA-DRB1, MS4A6A, SERPINA1, TYROBP
Column: mmc15.xlsx-Sheet1-Unnamed_3

Genes (9): CCR4, CCR7, CD3D, CD3E, CD3G, CD4, GIMAP4, KLF2, NOSIP
Column: mmc16.xlsx-Sheet1-Supplementary_Table_15_Specific_immune_cell_markers_used_in_single-cell_annotation

Genes (12): BCL6, CCR4, CD3D, CD3E, CD3G, CD4, CXCR5, ICOS, IL21, PDCD1, PRDM1, TOX
Column: mmc16.xlsx-Sheet1-Unnamed_1

Genes (12): BATF, CCR4, CD3D, CD3E, CD3G, CD4, CTLA4, FOXP3, IKZF2, IL2RA, TIGIT, TNFRSF4
Column: mmc16.xlsx-Sheet1-Unnamed_2

Genes (12): CCR4, CCR7, CD27, CD3D, CD3E, CD3G, CD4, KLF2, LEF1, LTB, SELL, TCF7
Column: mmc16.xlsx-Sheet1-Unnamed_3

Genes (11): CCR4, CD3D, CD3E, CD3G, CD4, GZMA, GZMB, GZMK, IFNG, NKG7, PRF1
Column: mmc16.xlsx-Sheet1-Unnamed_4

Genes (12): CCR7, CD27, CD3D, CD3E, CD3G, CD8A, CD8B, KLF2, LEF1, LTB, SELL, TCF7
Column: mmc16.xlsx-Sheet1-Unnamed_5

Genes (11): CD3D, CD3E, CD3G, CD8A, CD8B, GZMA, GZMB, GZMK, IFNG, NKG7, PRF1
Column: mmc16.xlsx-Sheet1-Unnamed_6

Genes (12): AHR, CCL20, CCR6, CD3D, CD3E, CD3G, IL17A, KIT, KLRB1, RORA, RORC, TOX2
Column: mmc16.xlsx-Sheet1-Unnamed_7

Genes (12): CD3D, CD3E, CD3G, FCGR3A, GZMA, GZMB, IL2RB, KLRB1, KLRD1, NCAM1, TUBB, TYROBP
Column: mmc16.xlsx-Sheet1-Unnamed_8

Genes (10): FCGR3A, GNLY, GZMA, GZMB, IL2RB, KLRB1, KLRD1, NCR1, NKG7, TYROBP
Column: mmc16.xlsx-Sheet1-Unnamed_9

Genes (7): BCL11A, CD19, EBF1, EIF4EBP1, IKZF1, IKZF3, TRAF3IP3
Column: mmc16.xlsx-Sheet1-Unnamed_10

Genes (7): CD27, CD79A, CD83, MS4A1, NR4A1, NR4A2, RGS1
Column: mmc16.xlsx-Sheet1-Unnamed_11

Genes (9): CD38, CD79A, CD83, MS4A1, MZB1, NR4A1, NR4A2, RGS1, SDC1
Column: mmc16.xlsx-Sheet1-Unnamed_12

Genes (5): FCN1, S100A12, S100A8, S100A9, VCAN
Column: mmc16.xlsx-Sheet1-Unnamed_13

Genes (8): CD68, CD80, CD86, FCGR1A, FCGR2A, FCGR3A, ITGAM, MMP9
Column: mmc16.xlsx-Sheet1-Unnamed_14

Genes (10): CD163, CD68, EGR1, FCGR3A, MERTK, MRC1, NR4A1, NR4A2, SPP1, TREM2
Column: mmc16.xlsx-Sheet1-Unnamed_15

Genes (9): APOBEC3A, CSF3R, FCGR3A, ICAM2, IL1R2, LILRA5, SIGLEC10, SLC25A37, SLC44A2
Column: mmc16.xlsx-Sheet1-Unnamed_16

Genes (5): ANXA6, BATF3, CLEC9A, IDO1, XCR1
Column: mmc16.xlsx-Sheet1-Unnamed_19

Genes (8): CD1C, CD1D, CD1E, CLEC10A, FCGR2B, NDRG2, PLD4, PPA1
Column: mmc16.xlsx-Sheet1-Unnamed_20

Genes (5): CDH9, CTTNBP2, MPZ, PLP1, SOX10
Column: mmc17.pdf-14-Unnamed_0

Genes (6): ASCL1, CARTPT, CDH9, CTTNBP2, NELL1, PNMT
Column: mmc17.pdf-14-Unnamed_2

Genes (12): ASCL1, CARTPT, CDH9, CTTNBP2, CYP21A2, ISL1, NELL1, NUSAP1, PENK, PLP1, SOX10, STMN2
Column: mmc17.pdf-16-ll

Genes (10): CARTPT, CHGA, DBH, GAP43, ISL1, MKI67, NELL1, NUSAP1, PNMT, STMN2
Column: mmc17.pdf-16-Unnamed_3

Genes (5): CHGA, GAP43, ISL1, STMN2, TOP2A
Column: mmc17.pdf-18-Unnamed_6

Paper: PMC12629816
